Paper: PMC8277837 (part 2 of 3)
Gene lists read by software from the paper's tables and supplementary files (Rummagene). Names were converted to human gene symbols, whatever the organism studied; row order is not kept.

Column: 41598_2021_93845_MOESM1_ESM.xlsx-S6-Unnamed_2
Caption: sample. The descriptive statistics and mapping rates per sample are reported in Supplementary Table **S1**  Supplementary Tables
Genes (2312): POLR1D, RCBTB2, CCDC146, ABLIM3, PAK1, MCTS1, HNRNPUL2, CCDC180, CYBC1, HOXC8, COL14A1, SIL1, DSE, KATNAL1, CNN2, NFATC2, HPX, ZNF33A, SC5D, OAF, ANAPC15, ARVCF, UBXN1, SPOCK1, HM13, GNAS, B4GALNT1, OGFOD3, TTLL1, ZSCAN2, PHLPP2, USP53, CENPB, BST1, CAPN5, NECTIN2, JUND, ESS2, DCAF11, STUB1, CMAS, FUS, ORAI3, MADD, RPL18, DCAF7, PTPN3, LOC728392, MIMS1, SPCS3, ABCD4, EMP1, IRS1, VIPAS39, DEAF1, GDF15, MINDY3, ARRB2, PATZ1, EIF4A2, UPF2, CLMP, KIAA1671, L2HGDH, ARCN1, DHRS11, TOMM22, GSTZ1, SUPT3H, ITGB1, PDRG1, KCNB1, BACC1, KLHL5, CYRIB, RTN1, STX4, MED24, TMX4, TMEM8B, SYNPO, ZNF26, PPP1R12A, ZNF821, PANK2, KAT2A, FGF11, EIF3F, C20orf144, SIRT6, MARS1, PLCB4, OAZ2, BLTP2, SOX12, DRAP1, FASTKD4, BDP1, NOP53, CYB5R5, AKAP9, SEMA4B, TJAP1, DEPTOR, PDGFC, HAUS4, OPA3, CTDSP2, WNT11, TP53I13, LYSET, CAMKK2, AARSD1, SVEP1, PRX, PBDC1, DYNC1H1, PDK2, AGAP9, ZNF507, FNBP4, FNIP1, KIAA0513, MAP3K2, ATXN7L3, AGTPBP1, ZNF257, APLP2, SHMT1, CDK6, STXBP6, KCTD9, NPIPB11, DDTL, EPHX2, ALG2, GCN1, ZNF560, APLP1, HSP90AB1, ARHGDIB, SOCS6, GLYR1, HLCS, LSM14A, RPL26L1, YLPM1, FSD1, HDIP1, RTEL1, CYGB, CHERP, BBS4, TCTN1, SMIM13, ATP2A1, TK1, SDC1, ZNF347, ZNF525, PLN, KCNMB3, URGCP, USP44, SPRY2, PDZD2, HAUS7, FIGNL2, MET, BDKRB1, TBC1D10C, SCYL1, MYL9, BANF1, ADGRA2, SMIM41, LRR1, IGFBP6, PRMT2IP, RFLNB, GGT5, ZC3HAV1L, CIAO2A, NOMO1, PUS1, ZNF653, RNF19A, SENP5, PDE3B, HAGHL, ACTR8, SLIT3, TEAD1, ADCK5, ETV1, IFI16, NT5C, AP3B1, IFRD1, MSRB3, LRP3, RAD1, FLNA, NANP, APBB3, CSTF1, ASCC3, PPP1R12C, MRPL41, ZDHHC16, IFITM2, AXIN2, LRBA, PIEZO1, HMBS, CCT8, NOC3L, TRIM13, TMEM205, PITPNC1, ZXDB, ZNF526, C22orf39, PPP1R3E, PPL, PLEKHM3, SETX, HOMER2, PLBD1, DRAM1, G6PD, LIMA1, TPM1, SYT15, TUBB3, FBXL13, RAB12, EXOC3L1, LMBR1, FLI1, SHANK1, TMED4, THRB, MICU1, PSMB3, OSBPL1A, ITFG1, RAPGEFL1, CSDC2, NBDY, S1PR2, RASSF4, REEP3, AAGAB, SAMD4A, CLNS1A, ZNF521, CD2BP2, DONSON, ARHGEF40, CDH4, PSMD2, DOCK1, CBLN3, GASK1A, DRG1, PDE4C, IST1, PCSK2, STX17, ANKRD27, POMZP3, TGS1, PCDHGB4, DCPH1, U2AF2, LAMP1, METTL25, FSCN1, ARFIP2, TMPRSS9, ZNF774, CDCA2, OAZ1, L3MBTL1, STAT6, TTI2, ADGRD1, BMAL1, ZNF236, ALDH9A1, ZNF468, TMEM101, ZNF333, PHF2, IVD, TMEM47, CREB3L2, ZNF136, NNAT, WDR7, CHUK, CCAR2, OCIAD1, HDAC2, STAT5B, ZNF561, SIRT2, POFUT3, TIMM17A, POLI, FAM149B1, DIO3, RNF227, SLC36A4, MOSMO, GPR78, SPAG5, TRIM66, ZC3H18, MTHFSD, MCCC2, RNF167, BAHD1, SPC24, PTPN2, SRRM3, KCNS1, AR, POLD2, RIOX1, ZC3H7B, RMDN1, DUS1L, EFCAB6, SNTA1, TMEM109, STK10, EBF1, TNXB, VPS29, DUS3L, HFE, PPP1R35, CHPF, MYG1, TSR1, MEST, AXIN1, DYNLL1, NEK8, RALGAPA1, ITPRIPL2, SMARCA5, ZMYND15, TOMM70, DESI1, AP1S3, DNAJC17, LNX2, FGF14, NT5M, C17orf100, SNAI1, CXCL12, TAF1D, COPZ2, EPB41L4B, FBXL8, KIF27, CDH2, DGCR8, CSTA, MALT1, SEPTIN8, FCSK, SLC30A4, ABCG2, BMP1, RALGAPB, RBM23, JUNB, RARG, SNRPA1, TIMM10B, RBBP8, FARSB, CSGALNACT2, CD109, TSPAN14, ILF3, ZNF284, LEPROTL1, MCAM, C11orf87, SLC33A2, SPATA2L, PLIN4, TCF7L1, JRK, ITSN1, PLK1, PRKAG1, TMEM135, PSKH1, CENPT, RFNG, VHL, AFF1, FCGBP, ADCY6, GCNT2, ACSF2, NDUFAB1, CDIPT, TP53I11, LRP12, ARMCX5, PCSK5, TMEM132A, ENPP5, HACD2, NSF, MED22, NETO2, RASA1, COLGALT1, MSH5, ADCY5, ENGASE, EHD2, RPL6, DXO, SAP30, ABHD8, WWC3, TC2N, SLC11A2, ANKRD17, ATP2A2, DNTTIP2, MKNK2, GSAP, CCDC92, RPS6KB1, DZIP1, CCN5, PEX19, FIBIN, NDRG4, CAMTA2, KIF21A, CLP1, KLHDC3, RBL1, SNX5, CALCOCO1, CIBAR1, CPEB4, SREBF2, TRIP4, ZNF223, CENPV, ZNF491, PURA, ALG9, PDK4, HOXB2, MLH3, LRRK1, ARFGAP3, CCND3, SERTAD2, DKK2, ZNF396, TSLIG3C, NUF2, NUP107, FBXO48, B3GLCT, PMP22, CEP128, TNFRSF10B, PBX2, MIMS2, EIF3A, TOP3A, ZNF528, CARM1, MCPH1, WBP1L, RPS3, CCND1, METTL27, INAFM1, ASTN2, SPRYD3, ACO2, WDR76, ROCK1, ABCA1, MICALL1, ABHD13, TUBG2, OSBP2, RHOT2, SNX15, EXOC6, ATP10A, CD9, NEDD8, RTTN, FAM180A, SRSF2, NR4A3, TRMT5, COL9A3, SP4, TLCD1, H2AC6, RGS19, ACTA2, SUGP1, UTY, TNKS2, RFK, ZNF607, PGBD4, CCDC77, ANAPC11, BPGM, UBE2K, SCML1, ASB1, VTI1B, YEATS4, ZNF771, KCNK1, LIPE, ZNF471, PPP2R5E, ZNF66, ODR4, SDCBP2, ZNF431, IQCE, ABCC3, ZNF512B, ATOH8, REX1BD, PDPK1, BCOR, KMT2A, AP4M1, CMPK1, ME3, RIGI, BRD7, NKIRAS2, CYB5D2, SEH1L, PIN1, PAM16, TXNDC15, ADHFE1, TMEM62, TMEM266, TXNL4B, VTI1A, MALSU1, ATP6V1F, OSBPL5, ETV4, PIGO, GLIS2, LOC102724200, VSIR, GAPDH, ADSL, VWA8, DDIT3, TPST2, MTHFD1L, PTP4A3, DCPS, EZH1, INCA1, RHPN1, ARL6IP5, PMEL, LUC7L3, SPATA33, AGPAT3, GAPVD1, OSTM1, ANAPC16, ZNF184, SPAG7, PPP2CB, FBXW5, DMTF1, PLEKHA2, PAQR5, ZNF776, ZFAND6, TEX9, RAN, JADE2, SCAMP5, POR, SSBP4, PACS1, CTCF, TTLL5, INVS, CHFR, ACP6, RAMP2, TMEM9B, TGFBR1, SNCG, TEK, SMAD7, SDAD1, CEMIP, UBL7, MLLT10, CEP250, MYADM, PSG4, SMARCA2, YPEL4, IRF2BPL, BICRA, EIF2B1, ZC2HC1C, ACYP1, DNAJC25, RPIA, SYT16, GZF1, SLC15A4, TYW1, PDLIM5, CHMP4B, DNAJC5, PODN, E2F1, EML2, NUTM2D, AKAP19, DCAF12, CCNB2, SEC61B, CXXC1, MED27, LARP1B, SCAMP2, ADGRG1, NUDT21, SOX4, TMEM98, NDUFAF5, ANXA5, EIF5A, ITPKA, DPP9, RHOD, WIZ, UBE2Q2, PRDM1, ETFDH, DHX37, FAM149A, TCP11L1, CYB5B, ADAM21, KIF5B, FADS1, TSPAN6, RGP1, CATSPERE, SUDS3, TRIQK, UQCR11, NOXRED1, ACTR10, CCDC6, MKRN1, NEK9, E2F4, TREX2, PPIB, PSMD10, CDC25A, TTC12, DDIAS, NDUFS7, KRABD4, THAP10, MYO5A, RAC1, CXCL6, NFATC1, CFL2, DDHD1, CORO1C, TRIM16, ING3, ZFY, SLX9, CCDC28A, ATG14, ARL15, SRPK1, MECOM, GTF2H2, MRPL52, COPS8, VMA12, RRP1, ETFBKMT, AMZ2, ZBTB42, NR2F2, IL11, NCK1, UBE2O, UQCRQ, KREMEN1, SNPH, PARP12, SLC16A2, CDC42BPG, SMAD1, DCLK2, ZBTB20, ATP10D, KCNG1, DECR1, LIPA, ZNF213, ZFP64, PALLD, KNTC1, ACP2, WNK4, DAB2, OLFM1, XYLB, WASHC2C, FAM53C, SIAE, FGFR2, HERC1, QTGAL, SMTNL2, PYCR3, SLC25A1, PCDHGA10, MTCH2, CH25H, RASSF8, BAHCC1, MFF, PLP2, PTTG1IP, TPP1, LYPD3, ZNF649, SLPI, ZNF730, RNF214, SLC19A1, GRIA1, VAPB, RTL1, PKIG, BUD13, RPS6KA5, RTN4RL2, MILR1, BFAR, TRIAP1, CAMSAP1, CASK, CRISPLD2, CDT1, ANXA1, SRPX, CSTF2T, ARK2N, ACP5, SEC14L5, ECI1, METRN, SOX9, MRPS26, HSD17B14, IFI27, ZNF875, CCDC170, ZNF554, RXRA, EIF5, TIMM29, ERN1, ZGPAT, ULBP3, MMP24OS, NDUFB8, PPHLN1, SHKBP1, CDPF1, COQ4, UBE2N, NRIP2, HNRNPK, DDX17, GBGT1, RTN2, AGAP1, RBM12, PTPRM, IDH3B, ERP29, NUBPL, DDX43, RPS27L, CLSPN, EPB41L3, EXD3, GIPR, AAR2, KIF13B, UBP1, ATP8B1, TEF, CBX5, EFCAB5, CBX6, RWDD1, SAMD5, DHRS13, AP2B1, LONP2, HLA-B, PSMD7, ZNF408, PRR22, SYNRG, LSS, GFM2, SLC41A2, ADRM1, IDS, GPR173, GLDN, PDCD2L, RAMAC, FTL, SRRM2, HNRNPA0, ZNF41, PIH1D1, ERMARD, SLC39A6, IMPA1, MED4, SSC4D, TOB2, AIMP1, TRABD, METTL9, TMEM138, FAM110A, SKP2, VTN, NHERF2, CEP152, MAN2B1, KLHL36, PKNOX1, WDR45B, ENTPD4, PPP1R14A, CNNM4, ANKRD29, CCR7, DBNDD1, ZMYND8, UBE3B, GNAI2, ZNF358, ZNF609, NT5DC3, KICS2, ELP3, SYN2, DOK4, PIBF1, PGK1, JMY, SNCAIP, CNOT3, LMNB2, MAP1LC3B2, SYCP3, SH3BP1, GIPC3, ARMC8, PDZD11, CNIH1, FAT3, PLAU, FGFR4, ACLY, SPON1, NCOA6, CLPP, MGLL, CRTC1, ORMDL2, PNRC1, GLIPR1L2, C8orf34, CDK16, SUPT16H, MED29, SMARCA4, C19orf53, GPT2, PSMC5, CAND1, SLC2A11, SMU1, SLC16A13, SLC23A2, NEU1, KDM5A, MAPK7, RANBP9, ZNF544, SLC25A12, SMIM17, SMAD6, CDK1, EMC3, AASS, MBTD1, ZNF843, MYH10, AKAP6, FOSL1, YWHAE, SACK1G, AP5S1, ZNF226, ANKS6, HSF1, ANKRD10, ZNF830, B4GAT1, TMEM250, XRCC1, ZNF337, ATXN7L3B, UBE2M, DBP, MYO1C, GRIK5, UBR7, TPCN1, VPS8, MBD4, SH2B1, ZZEF1, PIK3C2A, PSME3, GABBR1, CDK5RAP3, FLNB, RASSF2, NDEL1, TGIF1, NPIPB4, ARHGAP23, SPIRE2, SYN3, ZNF121, NDNF, OTUB1, CCNE1, ZNF570, SEC22C, CD74, GTF2IRD2B, SLC9D1, FIS1, TMEM65, VASN, MAK16, PRKCE, PIGW, CCDC188, TSPAN31, DNAAF9, METTL16, LRRC34, FAM13B, BMPR1A, CMC2, JAK3, CMTM4, SPATS2, CDC23, PRDX2, MMP24, TRPS1, MAPK12, PDGFD, PIWIL4, PPP1R9B, SSBP3, THRA, AKAP5, INMT, MPV17, POP1, LENG9, RIPK3, DDRGK1, RIC1, CHDH, SEC23B, RPL9, HSPH1, APAF1, MOB3A, DYRK1B, TUBD1, GALNS, PGM5, KIFBP, LSM7, UBFD1, TUBE1, NUBP2, ZNRF1, GSDME, BTRC, DDX3Y, IFT27, CCDC200, SNRNP48, EPS8L1, HOXB6, CFAP97, ARPP19, LRFN4, MRPS6, ST6GALNAC4, ZNF276, RPL27, CLINT1, INPP1, IFT46, KHSRP, NARS2, TBC1D17, COX6A1, FIZ1, SWAP70, CCL2, RAB5B, MYO1E, CAMK2G, FKBP14, SPTSSA, OSBP, SPRING1, SERPINE1, COIL, FTSJ1, PIANP, KLC4, CYBA, APP, DPF1, FBF1, NAALADL2, BRAF, SLC25A17, VDR, UBE2B, HPRT1, ANP32A, CFD, PFKFB4, RNF4, ADGRE5, VPS26C, LOC389831, PPM1H, POLR3H, CCDC61, PLSCR4, BCL9L, MEGF8, PIGB, SDK1, SELENOI, C3orf52, LCMT2, LDLR, MED30, ASAH2B, ZNF778, MSRB1, ZNF485, MAPKAPK5, USP36, NMT1, OMG, DPYD, AFAP1, ZSCAN30, HEXA, ZNF407, SLC2A13, MRPL50, MYH9, TRMT61A, GOLGB1, EID2, DNAJB1, CSTF2, DDX27, METTL22, ADPGK, ZNF671, SOCS4, ADAMTS4, ENTPD7, APOBEC3G, CKAP2, S1PR3, CCL11, ASAP1, PQBP1, COPS9, KDM7A, FAM8A1, TBL1X, AIFM3, SETBP1, RELN, DDX56, TLE5, CACUL1, RBFA, NUPR1, EFL1, AVEN, NUP160, CSRNP2, LRIG3, GSPT1, CEMIP2, FAM53B, ZBTB4, OXTR, CFB, TSG101, MIER2, POMT1, TMEM92, TTPAL, CDC5L, CSTB, RNASEH2C, SMIM12, SH2D3A, ZNF165, PGGHG, GET1, MPP7, RELL2, RBPMS2, DPF2, DDX39A, GLRX5, DCAF1, CTSH, DIAPH1, KCNJ12, GUF1, ROMO1, FBLN1, RAP2A, MRPS7, ARHGAP5, GPN3, NFATC4, CYB561, TCFL5, MRPL27, CORIN, SLC25A14, ATP5MK, EIF3G, ARIH1, SIPA1L3, PGF, ATP6V0A1, ANKRD9, FAM217B, TSPAN10, EIF6, SNRK, CISD3, SETD6, CCDC102A, EVA1C, VPS50, ZBED8, MYL12A, C12orf60, RHOJ, CIAPIN1, PEX12, CPSF2, MDM2, NUDCD3, ZNF426, CUL4A, ZFP1, SMC1A, NFKB2, RPS21, SCAPER, BAIAP2L1, SUSD2, CPLANE1, KCTD17, ZNF227, BORCS7, SCARB1, UBALD1, PPDPF, ZNF569, SHPK, IGF2BP2, VPS37D, DNPEP, PCMTD2, PKDCC, CLIC3, RPS12, ZNF577, WIPF2, HINT3, SMCO4, CAPNS1, TEX2, GAMT, NARF, DEK, CES2, TGM2, DDX51, ANGPTL2, EFS, LETMD1, PNKD, FUCA2, ZNF599, CLTCL1, LMTK2, KPNA3, NBEAL1, NT5DC1, NDUFB10, AHSA1, RAB8A, TERF1, DNAL4, BCL2L1, NEDD4L, CASP8, SYCE1L, BOP1, CKB, USP10, ORAI2, FAF2, VPS4B, UQCRC2, ZNF675, SMS, GOLGA8N, TMCO6, ETFB, COPS3, TAF5L, CIZ1, RPUSD2, ARPIN, GPR107, P2RY11, MYO15A, MEF2A, PEBP1, MBIP, UBE3A, ZNF189, HAGH, ASB8, IQCH, NF2, APOL4, SLC25A10, EAPP, TRA2A, STC2, FBXL15, EDEM1, ANO8, JUN, TPGS2, NDUFV3, POLR2I, GAS2L1, HELZ2, KIAA1328, ZNF587B, NOP9, MAP1A, SEPTIN3, F10, ACTR5, RELA, ZC3H4, ARHGEF5, IFT140, LMO7, ARSL, ZNFX1, ADH5, TMEM18, OST4, THOP1, SLC35H1, C4orf46, PGPEP1, RASL11A, YIPF3, C3, ODAD4, SRA1, CES3, SLCO3A1, ALKBH3, TCOF1, PSG1, SNRPA, POLR3E, MICAL2, RAB27A, TAMALIN, PLD6, C19orf44, RPS6KA6, NSMF, IRAK4, HSBP1L1, DHODH, ZNF45, RAB2A, TYSND1, RNFT1, L3HYPDH, TMEM87A, APTX, FERMT2, CHPF2, NCS1, CDC16, ZNF565, SDR39U1, EPDR1, MFAP4, VPS53, BCL2L13, CEP295, SUSD5, RSU1, LIN7A, ADK, NT5C3A, TLR6, AK8, MDGA1, PCBP2, LRFN1, ZNF524, NT5C2, RNH1, SNAP29, PLPPR2, RFX7, DMWD, LRRC46, BLTP3A, NOLC1, DORIP1, TMPPE, PTGES, EPHB1, GALNT1, FKBP4, FAM199X, PPP4R3A, PLEKHJ1, TVP23C, RNF125, NCR3LG1, TECTA, TSEN34, MIF4GD, CASC3, SLC44A2, SLC16A7, CDS2, ALDH3A1, KCNMA1, TANGO6, CCDC120, ZHX1, EFCAB11, TSFM, TNPO1, CACNA1H, RAC2, BBS2, MAFK, GART, DMAC2, HGH1, ZNF286A, SMIM30, VCL, MYL12B, CNEP1R1, ERCC6, BATF2, LNPEP, CHAF1A, BOC, EXTL3, POLA1, CLUH, TTYH2, RAVER1, MCU, PRR11, ECD, FAS, CPPED1, XPR1, ARRDC2, PHETA2, PPP1R13L, CDO1, GHITM, VAMP7, CLDN4, SHROOM2, TMA16, DLD, ADH1B, APOL2, CEP20, KITLG, AK6, BTG3, GRIN3B, CARHSP1, AKAP1, SERPINF1, SHANK3, ZNF319, POLR3K, DNTTIP1, PALS2, CADPS2, TSSK6, TJP1, SPART, IL4R, TMEM216, PTPN1, PRPS1, TFAP4, TRIM39, HOXA1, MIER3, ZNF549, DACT1, ARF6, BPNT2, ETFA, BLTP1, ARRDC4, CD27, ZNF253, ACOT8, DBNDD2, CCDC9, LRP4, RANGAP1, PIGL, ARMC12, ELOVL5, PHKB, SH3D19, ATP9B, RABL6, TCEAL3, CYLD, CTIF, KDM6B, ICE2, ITGB8, LRATD1, ZNF576, RAB3D, RESF1, CYP24A1, BRME1, CDK9, ABLIM1, PTPRG, ATP5PF, MAPKAP1, COPB1, SNRPB2, EDEM2, KLF8, PRRG3, FRMD8, BZW2, MRPL28, SIX5, NOMO3, MTG1, TRIM8, SLC67A1, EDA2R, PPARA, BCAS4, SLC35E4, ZBTB34, PRPF40B, MPND, NPAS2, DNAJA3, INTS13, LGALS9, SYTL2, PFAS, XRCC6, ANAPC1, PELI2, LAMA5, HEATR1, NAT9, ATG13, FGF9, MAP4K5, ATAD2, RNF24, CCNDBP1, TSKU, CDC42EP1, MRI1, RFX1, NTHL1, CIAO1, EIF4ENIF1, IHO1, NBR1, ARSB, QPRT, RPGR, ZCCHC3, CHP1, AUTS2, TMBIM6, YPEL3, NUP98, SAMHD1, TBP, ADM2, BCL2L2-PABPN1, RNF6, HOMER3, CWC25, FCF1, TP53INP2, ZNF630, HRCT1, HIF1AN, RPS9, TXNDC11, MOAP1, TSC1, THAP12, CDC42SE2, ZNF574, TSLP, DOCK5, TXNDC16, POLRMT, NRSN2, OSCP1, GTF3C4, CFAP20, RAI1, PMM2, TRIR, CRIP2, HES2, PLPP7, RGMB, ZNF587, ADGRF3, SMIM8, RAB36, CARD6, PCDHGB5, KIF4A, AOC3, PID1, GPAM, TMED6, BLVRB, ACACA, OAS2, ZNF423, VPS35L, ESYT2, ANO2, VWA2, ABHD12, GALNT12, HECTD4, TRIB1, TRABD2A, TLNRD1, KBTBD6, NTRK2, CSK, KLC1, WDFY4, EFR3B, RECQL5, ZNF793, FBXO21, PLXNB3, TPD52L2, MIDEAS, AACS, C11orf24, CETP, ATP6V1H, ABCA5, NTN1, UNC119B, MYCBP2, DGKI, ACVRL1, LIMCH1, ATRN, ZNF532, PIAS2, CRTC3, BCL2, STAT3, ITGB3, ANKRD40, ATP6V0A2, PPP2R3C, TAOK2, CLIP1, MYOC, MRPL58, TRIM32, XG, VPS52, NLGN4Y, FRAT2, PAWR, CDC42EP5, COG5, IQGAP1, ZNF418, EMC9, PER1, TUBB, TSHZ3, FUT8, BRD4, OCRL, HOXA2, PSAT1, ISM1, DSP, THAP4, CORO1A, SRGN, LSM14B, TOX4, APOL3, SERPING1, ZNF688, UBB, ZNF613, TUBA1A, USP42, PGA5, DDB1, ZNF235, FASN, PITPNB, NDRG3, ITCH, CARNS1, GCLC, SGTA, MMP25, KRI1, FAM3A, MTMR7, VCP, GID4, COX7A1, MTCH1, POLD4, SLC43A3, TMED10, DMTN, SPECC1, ZCCHC18, SGO2, DSN1, RNF112, C17orf67, CYFIP1, ZNF543, PIGN, CPAP, KNOP1, KBTBD4, ANTKMT, ELAVL1, TRIOBP, TTC28, GLUL, JPH2, NR1D1, TNFRSF10D, PLIN2, VMA21, EPG5, ZNF470, SNRPD3, PNMA8B, COL18A1, SEMA4D, GRB2, ARL4A, RDH5, TNFAIP1, IRS2, TMEM119, TRIP10, TXN2, ZNF234, MORN2, ARMH3, PRKCA, PDCD7, SLC26A6, GRAMD1B, HNRNPA2B1, INSR, EBAG9, TBC1D22A, ABTB1, BCL2L12, GXYLT2, C2CD5, APOLD1, MRPL15, CSRP2, RAB30, KIF2A, BPHL, KHDRBS3, BRD9, C11orf68, NDUFB1, NONO, ZBTB10, KPTN, NAPB, RPS6KB2, DRC12, RHBDL3, TRAM1, H2AC11, KDM4C, CFAP251, CIB2, PBRM1, CCHCR1, MAVS, FOXF1, BOD1, PPP1R1B, LRRC59, TMEM208, UGGT2, FZD5, WDR74, TANGO2, SRF, EXOC3L4, SDC2, SF1, TANC2, GTF2A2, QSOX2, GLT8D2, SLC43A1, STAT5A, WRAP53, SLC35B3, MYO10, PDE9A, NLRX1, FRRS1L, TNS2, ABAT, RCN3, GINS2, SMARCB1, CFAP68, NAT1, TENT4A, LASP1NB, NAIF1, ZNF8, GSTA4, ZFHX2, JKAMP, MORN4, PPIA, ACSL5, TLE2, DDX42, NTAN1, SULT1A1, BLOC1S2, TEX22, SLC38A12, FRZB, IRF9, NALCN, MRPL4, FAM43A, APOL1, SLC25A6, HDAC1, MSI2, FAIM2, UBE2H, PSMB5, DTWD1, RFX2, RBMX2, PIKFYVE, FOXRED2, DPP7, SYNGAP1, ANKRD52, DCTN4, MT1M, ALX4, DENND5B, SOCS2, DMXL2, TMUB2, MPHOSPH9, MTIF3, FBXW9, EPOP, PPP1R3D, NID1, GPATCH1, ABCA9, SPSB2, SEMA3D, HEATR3, MACROD2, KDELR1, DGKD, PLCG2, EMD, PDSS2, IGF1R, SF3B2, LIF, ZNF540, CHD8, MAPRE1, CMTM3, POFUT2, UBE2D2, XPNPEP1, DIPK1B, EIF3J, NOTCH1, EIF3B, IFT80, GORASP2, UPF1, MRC2, CARMIL2, RIN2, WHRN, DIO2, CCL7, CCNL1, KLRD1, ERCC4, XYLT1, WBP2, CUL1, TMEM181, SELPLG, TMEM260, USP22, MTERF2, MORC3, KRT19, DCUN1D3, HSPA12A, TADA2A, RSPRY1, SUMF1, PGR, CDC42BPB, DVL2, ASB6, FIBCD1, CXCL1, SPACA9, RWDD2A, RASIP1, CHD9, SLC35D4, NECTIN1, TDO2, TWSG1, THBD, CAPN15, COMP, AGBL2, IFI27L1, RPS11, EIF3D, SLC25A45, SH3BGRL, LRCH1, CYP2E1, CYP19A1, CCDC157, IL17RD, EEF2KMT, NF1, PPFIA1, TEX29, FSCN2, HAUS2, CCDC117, RGS3, SETD4, MTMR3, VPS37A, SLC43A2, SPHK1, TEAD2, TASP1, DGKE, ACTN1, PIP5KL1, ZC4H2, VCPKMT, FNDC3B, FBXL20, SBF2, MORF4L1, C16orf86, ZNF77, DENND10, PARN, TPST1, ANAPC4, MED13, LLGL1, ADAMTS1, PTPN11, RAD23B, WDCP, PPP1R3C, SNX2, GPHN, HMGXB4, WASF2, TNIP1, LRRC37B, CDC6, ALG5, SNRNP35, PDCD11, SCAF4, LOC122539214, PAXBP1, DPY19L2, TMEM255B, NPHP3, USP9Y, COPS7B, PLAGL2, ATP5MC1, LIPC, APOE, SLC37A2, WSB1, CDAN1, ZNF433, FOS, NFIL3, OLR1, SALL4, PSMB6, SFMBT2, RFXANK, BAIAP2, CASKIN2, SCART1, TMEM97, TAF1C, AFG2B, ANXA7, MAGI3, PPCDC, NOP16, TOMM34, TSC2, TRAF3, TLR1, SNX21, ZNF792, BRWD3, PIK3AP1, MCM3AP, USP14, TMEM160, NR4A1, PSMD11, IGFBP4, NDFIP2, FERMT3, MAP2K7, EIF1AY, MATN2, IRF7, ANAPC13, TEAD4, VEGFB, ISOC2, TMEM86B, PARP11, PRMT2, MAP6, TMEM14A, LRRC4B, RBM38, C4orf36, FAM234B, FGF5, INTS14, C1QTNF3, NPIPA1, HID1, FASTKD5, ZNF343, HSPA8, YIPF6, ZFP36L1, TRAF2, ARHGAP17, FAAP100, CYP11A1, SLC15A3, NUFIP2, SERTAD1, UBAP2, PATL1, ARHGDIA, HMG20A, CCN2, EIF4B, TMEM203, XYLT2, CREBL2, PYGB, AKT2, SUMF2, DYNC2I1, MTMR1, REEP6, PSMF1, C8orf88, SDCBP, ZFP3, CDC42EP3, RUBCNL, TUG1, NAP1L3, ATP6V1D, ZNF699, ARHGAP24, ING1, PM20D2, BACH1, ALYREF, NCOR2, RMDN3, DLST, FKRP, AP3B2, LOC124900286, CBX1, RSPH9, CLOCK, HPS3, FAM89A, APPL2, MAMLD1, NPAS1, AMFR, TMEM184C, NACC1, TRPM7, LRP2BP, STMN3, INO80, CCDC88B, DCTN5, EDRF1, IKZF4, KLLN, IFI27L2, APH1B, SYNGR1, CABYR, TUBGCP3, CALCOCO2, WNT5B, ACAD10, AKAP11, TRAPPC5, SDF2L1, SPMIP4, EIF3K, RPRD1B, ALG13, USP3, ZNF440, TRAPPC1, CLIC6, NOL7, QSOX1, CAP2, DHPS, BACH2, ZNF12, PHLDB2, MSS51, RNF150, CHEK1, ESYT1, VPS36, UVRAG, SS18L1, COX5A, DUSP6, CRADD, C20orf96, LYPD5, PCCA, TMEM39A, INKA1, NFRKB, VMP1, WDR81, PHF20, BEGAIN, EDIL3, EFNB1, DDX5, CHAMP1, ZFP37, ZIK1, KCTD14, TGM1, TMEM130, BRF1, RTL10, MCTP2, SEC24C, SMTN, YJU2, ATAT1, FDXACB1, CAPZA2, NCAPH2, AMIGO1, MED6, PALM, PSG9, ZNF248, TAGLN, LOC114841035, CA11, BCR, HUNK, ZCCHC2, ZNF503, SDC4, BORA, TTLL12, FKBP3, FRY, EMILIN2, CENPN, TNFRSF10A, ACSS2, KAT8, TXN, MBTPS2, THSD1, EPB41L2, STAC3, ESPL1, AFAP1L2, H2BC12, TMEM50B, EIF3C, ORC4, MIEF1, FLT3LG, ARHGAP22, C14orf132, THOC6, TLR4, AFMID, NTM, HGSNAT, ANKRD13A, CTNNAL1, TM6SF1, AIMP2, ARFRP1, MYLIP, LPAR6, PIP4K2C, ZNF132, CCBE1, MTSS1, OLFML1, ZNF770, MED7, RINL, MPP3, MAP1LC3C, ZNF79, DEDD2, NIPSNAP3A, C6orf47, MRPS24, MRPL49, SAMD14, FGFRL1, AP3S2, EHBP1L1, ZNF350, SFRP4
